Gene lists read by software from the paper's tables and supplementary files (Rummagene). Names were converted to human gene symbols, whatever the organism studied; row order is not kept.

Genes (20): ANXA2, CALD1, CAV1, CXCL8, ENG, EZR, GSN, ICAM1, IL6, ITGB1, MSN, PECAM1, RDX, SERPINE1, SPAG9, SPTAN1, TGM2, TLN1, TUBB6, VIM
Column: pone.0064402.s001.docx-0-Gene
Caption: Express® software was utilized to design appropriate primers with a Tm of about 60°C (**Table S1**)  Primers used for quantitative real-time PCR. (DOCX)  Click here for additional data file

Paper: PMC3651237
